Paper: PMC3398964
Source: Rummagene, which extracts columns of genes from supplementary tables. Genes are given as human symbols even where the study used another organism, and not in the table's order.

Column: pntd.0001717.s001.xlsx-Table_S2-Unnamed_1; pntd.0001717.s002.xlsx-Table_S2-Unnamed_1
Caption: **Table S1**  Tp loads and IHC quantitation results. (XLSX)  Click here for additional data file
Genes (87): AGTR1, AGTR2, BAX, BCL2, BCL2L1, C3, CCL19, CCL2, CCL3, CCL5, CCR2, CCR4, CCR5, CCR7, CD19, CD28, CD34, CD38, CD3E, CD4, CD40, CD40LG, CD68, CD80, CD86, CD8A, COL4A5, CSF1, CSF2, CSF3, CTLA4, CXCL10, CXCL11, CXCL8, CXCR3, CYP1A2, CYP7A1, ECE1, EDN1, FAS, FASLG, GNLY, GZMB, HLA-DRA, HLA-DRB1, HMOX1, ICAM1, ICOS, IFNG, IL10, IL12A, IL12B, IL13, IL15, IL17A, IL18, IL1A, IL1B, IL2, IL2RA, IL3, IL4, IL5, IL6, IL7, IL9, LRP2, LTA, MYH6, NFKB2, NOS2, PGK1, PRF1, PTGS2, PTPRC, RPL3L, SELE, SELP, SKI, SMAD3, SMAD7, TBX21, TFRC, TGFB1, TNF, TNFRSF18, VEGFA

Column: pntd.0001717.s001.xlsx-Table_S3-Unnamed_1; pntd.0001717.s003.xlsx-Table_S3-Unnamed_1; pntd.0001717.s002.xlsx-Table_S3-Unnamed_1
Caption: **Table S1**  Tp loads and IHC quantitation results. (XLSX)  Click here for additional data file
Genes (80): CDC42, CLEC7A, CR1, DIRAS3, FN1, ITGA1, ITGA2, ITGA2B, ITGA3, ITGA4, ITGA5, ITGA6, ITGA7, ITGA9, ITGAE, ITGAL, ITGAM, ITGAV, ITGAX, ITGB1, ITGB2, ITGB3, ITGB4, ITGB5, ITGB6, ITGB7, ITGB8, MARCO, MRC2, MSR1, PIK3C2A, PIK3C2B, PIK3C2G, PIK3C3, PIK3CA, PIK3CB, PIK3CD, PIK3R1, PIK3R2, PIK3R3, PIK3R4, PIK3R5, PLCB1, PLCB2, PLCB3, PLCB4, PLCD1, PLCD3, PLCD4, PLCE1, PLCG1, PLCG2, PLCZ1, PRKCA, PRKCB, PRKCD, PRKCE, PRKCZ, RAC1, RAC2, RAC3, RHOA, RHOB, RHOC, RHOD, RHOG, RHOH, RND2, RND3, TLR1, TLR10, TLR2, TLR3, TLR4, TLR5, TLR6, TLR7, TLR8, TLR9, VTN
